Paper: PMC11726296
Source: Rummagene, which extracts columns of genes from supplementary tables. Genes are given as human symbols even where the study used another organism, and not in the table's order.

Column: Supplementary_Data.xlsx-Sheet1-Table_SI_DEGs_in_the_AL_vs_control_groups
Genes (403): LRRC14B, SMTNL2, NKAIN2, CITED4, SMYD1, ARPP21, SLC36A2, MYH1, MYL3, MYLK3, OBSCN, MT1M, TRIM54, ANXA3, MYO18B, CRLF1, ATRNL1, TTN, FXYD1, CERS1, LMO3, KBTBD12, CKMT2, MYBPH, CKM, TLCD4, FSD2, ABCC6, EEF1A2, S100A1, RPS4Y1, TSPAN8, SPTB, PARD6B, RPL23A, LMOD2, B3GALT1, TUBA4A, CLIC5, DMTN, DDX3Y, MPO, SRL, HHATL, TSLP, ANK3, PEBP4, FOLR3, E2F8, DES, PAM16, PTGES, NEB, NFE2L3, PRDX2, JSRP1, COL4A3, TMOD4, BEST3, AGT, MYH7, ABCG4, ATP1B4, GCAT, CLDN11, TNNC1, NRAP, RRAD, TMEM38A, KDM5D, PHKG1, ZFY, MT1X, SHISA4, MESP1, TNNC2, PPP1R3C, FGFR4, CLTCL1, DAPK2, GLT1D1, PAX7, RPL3L, HBB, GADD45A, ERBB4, MTARC1, CYP2J2, CHST9, CA4, IGFN1, MRLN, MYF6, STAC2, VGLL2, MYOG, SGCG, MYOM2, APOD, RORC, GSTM1, PM20D2, AMPD1, SH3BGR, CHRND, PRRT4, HBD, WDR62, HBA1, LTF, HLA-DRB5, TMOD1, TFPI2, MYOZ1, C4orf54, MYOM1, COL11A2, PNPLA2, CRB1, AHRR, ACHE, LRRC2, CACNG1, CASQ2, ADCY2, RNF208, TDO2, MYOZ2, ZNF771, NOTUM, ADSS1, H1-2, PWWP3B, GREB1L, DUSP13B, ACTC1, SGCA, HOGA1, TMEM100, F10, FBP2, HRC, GRIK5, GLB1L2, PPP1R27, MT1A, SLC8A3, RBFOX1, ADPRHL1, RPL36A, CAV3, IP6K3, ACTN2, BPI, FREM2, ATP5F1D, FOXO6, TNNI1, BMPER, ATP1A2, SPTSSB, C10orf71, FITM1, ASB5, PPP1R1A, PTP4A3, EXTL1, MYOT, UTY, GPT, EN2, DUSP26, SLC29A2, HHIP, STRIT1, SYNPO2L, C6, CTNNA3, DEFA4, TMEM97, FBXO2, MTLN, ENO3, CASQ1, SAMHD1, RNF112, PTPN3, OLFM4, PHOSPHO1, FABP4, KLF15, SMTNL1, CAVIN4, LY6K, NIM1K, SLC2A4, CHI3L2, CNTN4, FBXO40, P2RX5, MLIP, NCAM1, COX7A1, MAFA, MYLK2, HJV, TLDC2, ST8SIA5, CACNA1S, PON3, KIAA0408, LDB3, STBD1, BEX2, PLA2G4F, HSPB3, MUSK, C1orf116, TNNT1, USP9Y, TMEM233, CSRP3, NAP1L2, ACTA1, APOB, G0S2, ITIH4, PRKAA2, MYOZ3, CACNG6, ANK1, PACSIN3, PKIA, SAMD11, MRPL33, POPDC3, ANKRD1, KLF5, SLC27A6, MACROD1, EIF1AY, STYXL2, HADH, SELENBP1, GCSH, TRDN, MYL6B, SLC8A1, SORCS1, IL27, UBXN10, ABCA10, HMGB2, CCL3L3, DDIT4L, ERBB3, SYPL2, CRYAB, BNIP3, TACC2, HOMER2, ACVR1C, MYL2, MRGPRX2, LMOD3, CUTC, GYS1, TNNT3, ATP23, SCN5A, ACYP2, HSPB6, NOS1, PERM1, PTGES3L, DOK7, S100P, ANO5, MYH8, MYBPC2, CARNS1, SNTA1, CA3, TCAP, HMBS, P2RX6, XK, CCL3, FAM178B, HSPB2, ACTN3, ANKRD23, PRKAG3, MYPN, MYL1, PPP1R14A, MUSTN1, GRTP1, OIP5, SEMA3E, CCL4L2, SLC38A3, ERICH2, PLEKHG6, ABLIM2, MS4A6A, CECR2, CFL2, MAP1LC3A, IRX5, MB, NNAT, SLC25A4, TCEA3, COX6A2, CAMK2B, HCAR1, SHISA6, PLIN5, DBNDD1, COL2A1, GDA, TNNI2, VIT, PADI2, AAMDC, XIRP2, MYBPC1, DGAT2, NECAB3, NT5C1A, NUDT8, DMRTA1, LGALS12, VEGFD, CMYA5, GPR143, PGAM2, SH3RF2, MYADML2, YBX3, RBM38, HHIPL2, IL17D, ATP2A1, RASGEF1B, PFKFB1, CAMK2A, MT1E, ART3, EDN3, RASD1, RAMP1, FHIP1A, UBE2T, BMP5, KCNJ11, GLRX5, DDN, ALDH1L1, RIC3, MYH14, COL28A1, ASB2, APOBEC2, C15orf61, PITX2, RYR1, CDH15, NCKAP5, KLHL40, UNC45B, AK1, FMC1, SLC25A37, JPH1, MYL11, PPDPFL, PPFIA4, RYR3, FANCE, DEFA3, CDKN2C, IMPA2, KLHL31, ANKRD2, SEPTIN3, MYL4, RAPSN, TIMP4, SLC7A10, JPH2, PYGM, KLHL41, FEM1A, SOX6, KCNA7, TECRL, PPP1R3F, GPT2, HBA2, YIPF7, MGST1

Column: Supplementary_Data.xlsx-Sheet1-Unnamed_1
Genes (403): TSLP, NCAM1, SMTNL2, FANCE, ABCC6, MRGPRX2, TECRL, NOS1, SLC8A3, FAM178B, TSPAN8, KBTBD12, PPP1R1A, PAM16, SLC29A2, RPL36A, PLIN5, MGST1, KLHL31, XK, ERBB3, RYR3, CTNNA3, GCSH, MLIP, PPDPFL, RPL3L, MRPL33, CSRP3, RPS4Y1, CITED4, BMPER, ARPP21, MYL6B, ACTA1, PM20D2, FOLR3, CNTN4, B3GALT1, TRDN, TCAP, ABLIM2, DES, MYOZ3, ASB5, RASD1, HADH, CCL3, MYLK3, SLC25A37, CCL4L2, RPL23A, SCN5A, ABCG4, CLTCL1, NAP1L2, FBXO2, LMOD2, C10orf71, PON3, IRX5, ANO5, SNTA1, PRKAG3, VIT, PACSIN3, USP9Y, UBE2T, PPP1R3C, TNNI2, CCL3L3, FGFR4, G0S2, STRIT1, HLA-DRB5, RYR1, RRAD, EN2, CACNA1S, AHRR, GYS1, UNC45B, FABP4, SMTNL1, DDN, MYPN, ANXA3, MT1M, CFL2, EIF1AY, MYOM2, MYH14, CACNG1, GLRX5, APOBEC2, HOMER2, KLHL41, NCKAP5, DBNDD1, PADI2, ACTN2, FHIP1A, MYBPH, BPI, SLC36A2, RASGEF1B, COX6A2, HHIPL2, UTY, TNNT1, FMC1, GREB1L, MPO, MYADML2, ART3, MYL2, CERS1, POPDC3, ANKRD2, PITX2, DAPK2, PGAM2, MYOG, C15orf61, CHRND, NFE2L3, MT1X, SEPTIN3, FITM1, STBD1, PAX7, ATP5F1D, ATP2A1, COX7A1, TDO2, HBB, ST8SIA5, FOXO6, P2RX5, MYF6, PPP1R3F, RBM38, HSPB3, FEM1A, KCNA7, P2RX6, ERBB4, S100P, CKM, GSTM1, C4orf54, ADCY2, SRL, COL4A3, PTPN3, VGLL2, BEST3, MAFA, RBFOX1, TFPI2, LTF, PHKG1, NIM1K, SAMHD1, CA3, LDB3, PTGES, HRC, UBXN10, TMOD1, ACVR1C, TMEM38A, SGCA, CACNG6, COL28A1, SPTSSB, C6, ABCA10, ACTC1, LGALS12, MYOM1, BMP5, TMOD4, GCAT, COL11A2, DMTN, SH3BGR, CLDN11, CAV3, NNAT, PTP4A3, S100A1, EXTL1, PHOSPHO1, FXYD1, PWWP3B, STYXL2, JPH2, CYP2J2, MYBPC2, KLHL40, SHISA4, PLEKHG6, OIP5, AMPD1, IL17D, HHATL, FBXO40, DMRTA1, DDX3Y, GRTP1, CRB1, MYH7, TNNT3, RNF112, JPH1, OBSCN, GPR143, ADSS1, PPFIA4, TUBA4A, MYLK2, ATP1B4, HJV, DDIT4L, MT1E, TLCD4, SLC8A1, HMGB2, SLC27A6, MB, SELENBP1, CASQ1, APOD, HMBS, MUSTN1, GLT1D1, TCEA3, JSRP1, HBA2, GPT2, ATP1A2, SLC25A4, HCAR1, ERICH2, PPP1R27, APOB, LMO3, SOX6, CARNS1, PNPLA2, MYL3, SYNPO2L, HOGA1, CA4, PTGES3L, SLC7A10, ZFY, PARD6B, ACTN3, SLC2A4, ACHE, CRLF1, ANKRD1, NEB, FBP2, BNIP3, TIMP4, SGCG, RNF208, FREM2, DGAT2, DEFA4, MYOZ1, MYL1, CKMT2, HSPB6, MYOZ2, YBX3, MT1A, KDM5D, AK1, LRRC14B, MAP1LC3A, RORC, TRIM54, SYPL2, CLIC5, SLC38A3, IL27, TNNC1, SAMD11, SH3RF2, MYH1, CUTC, HSPB2, E2F8, ITIH4, HBA1, KLF5, AGT, ENO3, WDR62, BEX2, SORCS1, PRKAA2, TLDC2, MYL4, IGFN1, NOTUM, PERM1, PFKFB1, LRRC2, HHIP, PRRT4, GDA, IP6K3, RIC3, PYGM, CHI3L2, TNNC2, MYH8, ALDH1L1, KCNJ11, HBD, RAMP1, SHISA6, PLA2G4F, OLFM4, VEGFD, GLB1L2, EEF1A2, NT5C1A, RAPSN, SPTB, TTN, TNNI1, KIAA0408, MYBPC1, SMYD1, STAC2, MUSK, DEFA3, ASB2, FSD2, CDKN2C, LMOD3, MTARC1, YIPF7, XIRP2, EDN3, ACYP2, PPP1R14A, DUSP26, CDH15, CASQ2, DOK7, GRIK5, MT-ND3, CHST9, MYO18B, MTLN, TACC2, PRDX2, COL2A1, TMEM97, NKAIN2, PEBP4, ANK1, ADPRHL1, CRYAB, NRAP, ATRNL1, NUDT8, H1-2, MRLN, CMYA5, LY6K, MS4A6A, CECR2, AAMDC, GADD45A, GPT, NECAB3, F10, ZNF771, ANK3, KLF15, MYL11, MYOT, MACROD1, CAMK2A, MESP1, PKIA, C1orf116, ATP23, CAVIN4, TMEM233, CAMK2B, ANKRD23, TMEM100, IMPA2, SEMA3E
